Paper: PMC11573457
Gene lists read by software from the paper's tables and supplementary files (Rummagene). Names were converted to human gene symbols, whatever the organism studied; row order is not kept.

Column: NIHMS2031298-supplement-2.xlsx-Sheet_4_Analysis-Sheet_4
Genes (24): ACSL4, ARMC10, BCL2L13, BRI3BP, CPT1A, CYB5A, MFN2, MGARP, MGST1, MTERF3, MTX3, NME3, PGAM5, PTRH2, RHOT1, RMDN1, RTN4IP1, SARM1, SFXN2, STX17, TOMM20, TSPO, VPS13A, VPS13C

Column: NIHMS2031298-supplement-2.xlsx-Sheet_4_Analysis-Unnamed_6
Genes (25): ACSL4, ARMC1, BCL2L13, BRI3BP, CPT1A, CYB5A, CYB5B, EXD2, MFN2, MTERF3, MTX3, NME3, OPA1, PGAM5, PTRH2, RHOT1, SARM1, SFXN2, STX17, TOMM20, USP30, VDAC2, VDAC3, VPS13A, VPS13C

Column: NIHMS2031298-supplement-2.xlsx-Sheet_4_Analysis-Unnamed_11
Genes (18): ACSL4, BCL2L13, BRI3BP, CPT1A, CYB5A, MFN2, MTERF3, MTX3, NME3, PGAM5, PTRH2, RHOT1, SARM1, SFXN2, STX17, TOMM20, VPS13A, VPS13C

Column: NIHMS2031298-supplement-2.xlsx-Sheet_5_Analysis-Sheet_5
Genes (50): ACSL3, ACSL4, AKAP1, ARAF, ARMC1, ARMC10, BCL2L13, BRI3BP, COASY, COQ8A, CPT1A, CYB5A, DNAJC11, EPHA2, EXD2, HK1, HOOK1, HSPA12A, MAPK1, MFN2, MGARP, MGST1, MTERF3, MTX3, NME3, OPA1, PARK7, PGAM5, PRPS2, PTRH2, QTRT2, RAB11FIP5, RAC1, RHOT1, RMDN1, RTN4IP1, SAMM50, SARM1, SFXN2, SPART, STX17, SYNJ2BP, TOMM20, TSPO, TUFM, VARS2, VDAC3, VPS13A, VPS13C, WASF1

Column: NIHMS2031298-supplement-2.xlsx-Sheet_5_Analysis-Unnamed_6
Genes (45): ACSL4, AKAP1, ARAF, ARMC1, BCL2L13, BRI3BP, COQ8A, CPT1A, CYB5A, CYB5B, EPHA2, EXD2, HK1, HOOK1, HSPA12A, MAPK1, MAVS, MFN2, MTERF3, MTX3, NME3, OCIAD1, OPA1, OXR1, PGAM5, PRPS2, PTRH2, RHOT1, RMDN1, RTN4IP1, SAMM50, SARM1, SFXN2, SPART, STX17, THG1L, TOMM20, TUFM, USP30, VARS2, VDAC1, VDAC2, VDAC3, VPS13A, VPS13C

Column: NIHMS2031298-supplement-2.xlsx-Sheet_5_Analysis-Unnamed_13
Genes (9): ARAF, COQ8A, MGARP, MGST1, PRPS1, PRPS2, TOMM20, TOMM34, XYLB
